Gene lists read by software from the paper's tables and supplementary files (Rummagene). Names were converted to human gene symbols, whatever the organism studied; row order is not kept.

Genes (10): ADRB2, ARSA, CHD9, CHST1, DNAH11, MYOM2, PTPRN2, RSPO2, SORCS2, WT1
Column: 42003_2024_6875_MOESM4_ESM.xlsx-Supp_Data_1-Unnamed_17

Genes (20): ADAMTS16, ADAMTS5, ADAMTSL1, CHRDL2, CRISPLD2, DUSP16, EFEMP1, EPHA5, FAT4, GREM1, HOXD13, IMPDH1, KLF13, LOXL1, SALL1, SEC61A1, TBX5, VCL, WNT4, WT1
Column: 42003_2024_6875_MOESM5_ESM.xlsx-Supp_Data_2-Unnamed_4

Genes (17): ADAMTS5, CHRDL2, CRISPLD2, DUSP16, EFEMP1, EYA1, FGFR2, GDF7, GREM1, KLF13, MAFF, RUVBL1, SALL1, SBF2, SH3GL2, SLC12A2, WNT4
Column: 42003_2024_6875_MOESM6_ESM.xlsx-Supp_Data_3-Unnamed_15

Genes (11): CD160, CDK15, CHD9, ITGBL1, LPA, NUDT17, POLA1, POLR3C, RECQL, RNF115, WT1
Column: 42003_2024_6875_MOESM11_ESM.xlsx-Supp_Data_8-Unnamed_11

Genes (43): ADM, ADPRHL1, AMPD3, BORCS5, CDC42, CELA3A, CRISPLD2, CROCC2, DES, DMRT2, DUSP16, EEFSEC, EFEMP1, EMILIN3, FMNL2, GREM1, HSPG2, KLF13, LACTB2, LDAH, LOXL1, MAFF, MAPT, MON1A, MYBPC2, PLA2G6, POFUT3, POLD3, RFNG, RSPO3, RUVBL1, SBF2, SMAD7, THBS2, TMEM184B, TNFSF12, TNFSF12-TNFSF13, TSHZ1, TTI2, UVSSA, WNT4, WT1, ZC3H8
Column: 42003_2024_6875_MOESM13_ESM.xlsx-Supp_Data_10-Supplementary_Data_10_MAGMA_gene_based_association_analysis_using_POP_GWAS_meta-analysis_data_using_Japanese_and_European_studies_p_5_10-5

Genes (42): ADM, ADPRHL1, AMPD3, BORCS5, CDC42, CELA3A, CRISPLD2, DES, DMRT2, DUSP16, EEFSEC, EFEMP1, EMILIN3, FMNL2, GREM1, HSPG2, KLF13, LACTB2, LDAH, LOXL1, MAFF, MAPT, MON1A, MYBPC2, PLA2G6, POFUT3, POLD3, RFNG, RSPO3, RUVBL1, SBF2, SMAD7, THBS2, TMEM184B, TNFSF12, TNFSF12-TNFSF13, TSHZ1, TTI2, UVSSA, WNT4, WT1, ZC3H8
Column: 42003_2024_6875_MOESM13_ESM.xlsx-Supp_Data_10-Unnamed_9

Paper: PMC11443051
